Paper: PMC11711314 (part 2 of 2)
Gene lists read by software from the paper's tables and supplementary files (Rummagene). Names were converted to human gene symbols, whatever the organism studied; row order is not kept.

Column: 41467_2024_55548_MOESM14_ESM.xlsx-SI_Data_12_DEGs_C9-ALS_iMNs-Supplementary_Data_12_List_of_DEGs_and_shared_DEGs_from_C9-ALS_neurospheres_treated_with_RfxCas13d-N2V8-crRNA-13
Genes (2108): ABCA1 ABCA12 ABCA13 ABCA9 ABCB1 ABCB4 ABCB6 ABCC1 ABCC3 ABCC9 ABCG8 ABHD14B ABHD15 ABHD3 ABHD4 ABI3BP ABRAXAS1 ACAD11 ACIN1 ACKR1 ACKR3 ACSF2 ACSL5 ACSM3 ACSS3 ACTN4 ACVR1C ADA ADAM17 ADAM20 ADAM28 ADAM9 ADAMTS18 ADAMTS5 ADAMTS9 ADAMTSL3 ADAMTSL4 ADAP2 ADCY2 ADGRD1 ADGRE5 ADGRF4 ADGRF5 ADGRG5 ADH1C ADHFE1 ADM2 ADORA1 ADORA2B ADPRH ADPRHL1 ADRA1A ADRA1D ADRB2 AEBP1 AEN AFAP1L1 AFAP1L2 AGA AGT AGTRAP AHR AIM2 AKR1B10 AKR1C3 ALDH1A1 ALDH1A2 ALDH1A3 ALDH3B1 ALDH6A1 ALDOC ALKAL2 ALOX15 ALPK1 ALX1 AMIGO2 AMMECR1 AMPD3 AMY2B ANG ANGPTL1 ANGPTL2 ANK1 ANK3 ANKRD18B ANKRD22 ANKRD23 ANKRD24 ANKRD30B ANKRD33B ANKRD35 ANKRD65 ANO3 ANP32B ANTXR1 ANTXR2 ANXA11 ANXA3 ANXA4 AP1S2 APLF APLN APOBEC3B APOBEC3C APOBEC3D APOBEC3F APOBEC3G APOL1 APOL3 APOL6 APOLD1 AQP1 AQP4 ARAP3 ARHGAP18 ARHGAP22 ARHGAP31 ARHGAP42 ARHGEF15 ARHGEF26 ARHGEF28 ARHGEF33 ARHGEF35 ARHGEF4 ARHGEF5 ARHGEF6 ARID3B ARID3C ARL17A ARL17B ARMC12 ARRDC2 ARRDC3 ARSD ARSI ARSJ ASCL1 ASIC1 ASXL3 ATAD5 ATF3 ATF5 ATG4A ATP10A ATP10D ATP1A2 ATP5MF-PTCD1 ATP6V0E1 ATP8A1 ATP8B1 ATP8B4 ATXN7L2 AVPR1A AXIN2 AXL B2M B3GLCT B3GNT7 B3GNT9 B4GALT1 BAALC BAAT BACE2 BACH2 BAIAP2L1 BARX2 BAZ2B BBX BCAN BCAR3 BCL11B BCL2A1 BCL2L12 BCL3 BDKRB1 BDKRB2 BHLHE40 BHLHE41 BICDL1 BIK BIRC3 BLACAT1 BLNK BLVRB BMAL1 BMF BMP3 BMP4 BMP8B BMPER BMPR1B BNC1 BPIFC BST2 BTBD19 BTF3 BTG2 BTG3 BTN2A2 BTN3A2 BTNL9 BUB1B-PAK6 C10orf53 C11orf96 C17orf107 C1QL3 C1R C1S C1orf115 C1orf54 C20orf96 C2CD4A C3 C3AR1 C3orf52 C3orf62 C4orf50 C5AR1 C6orf132 C6orf141 C7 C8orf34 C8orf88 CA8 CACNA1D CACNA1G CACNG8 CADPS2 CALB2 CALCB CALCRL CALN1 CAMK1D CAMK2A CAPG CAPN6 CARD10 CARD16 CASP1 CASP4 CASP7 CASP8 CASQ1 CASZ1 CAV1 CAV2 CAVIN1 CAVIN4 CBLN1 CBLN2 CBLN4 CBR3 CCDC102A CCDC152 CCDC170 CCDC187 CCDC28A CCDC3 CCDC40 CCDC66 CCDC8 CCDC85A CCKAR CCL2 CCL20 CCNB3 CCND1 CCNG1 CCPG1 CCR6 CCR7 CD109 CD163 CD164 CD248 CD2AP CD302 CD38 CD44 CD55 CD58 CD63 CD68 CD69 CD70 CD72 CD74 CD82 CD9 CD99 CDC25A CDC42EP1 CDC6 CDCA7L CDCP1 CDH1 CDH12 CDH17 CDH20 CDH3 CDH4 CDH7 CDKN1A CDKN2A CDKN2B CDRT4 CEACAM1 CEBPB CEBPD CELF2 CELSR1 CENPH CES1 CETN2 CFAP184 CFAP20DC CFAP92 CFB CFC1 CGN CGNL1 CH25H CHCHD2 CHDH CHI3L1 CHI3L2 CHMP4C CHN2 CHRDL1 CHRM3 CHRM5 CHRNA1 CHRNA2 CHRNA3 CHRNA9 CHST14 CHST2 CHST3 CHST9 CIB1 CIMAP3 CIT CITED1 CLCF1 CLCN2 CLDN1 CLDN10 CLDN11 CLDN4 CLEC1A CLEC7A CLGN CLIC5 CLIC6 CLIP4 CLMN CLSTN2 CLXN CLYBL CMBL CMKLR2 CMTM6 CMTM7 CMTM8 CMYA5 CNGA1 CNGA3 CNKSR3 CNR1 CNTN3 CNTN4 CNTN6 CNTNAP4 COBL COL1A2 COL22A1 COL23A1 COL26A1 COL28A1 COL4A5 COL4A6 COL6A2 COL6A5 COL8A1 COL8A2 COL9A1 COXFA4L3 CP CPEB3 CPLX1 CPM CPNE3 CPNE6 CPNE8 CPQ CPS1 CPT1B CPVL CPXM2 CRABP2 CREB3L3 CREBRF CREG1 CRHBP CRIM1 CRISPLD1 CRISPLD2 CRLF1 CRTAP CRYAB CRYBG1 CSF1 CSF3 CSMD1 CSMD2 CSN2 CSPG4 CTBS CTSH CTSK CTSL CTSO CTSS CTSZ CTXN3 CUX2 CX3CL1 CXCL1 CXCL11 CXCL13 CXCL14 CXCL16 CXCL2 CXCL3 CXCL5 CXCL6 CXCL8 CYB5R2 CYBRD1 CYP26A1 CYP27A1 CYP2J2 CYP2S1 CYP39A1 CYP3A5 CYP3A7 DAAM2 DAPK2 DAPL1 DCBLD2 DCC DCN DDB2 DDIT3 DDIT4 DDN DDO DDR2 DDX11 DDX3Y DDX51 DDX60 DENND2D DEPP1 DERA DGCR8 DHCR24 DHRS3 DHRS4 DIAPH2 DIO2 DIRAS3 DISC1 DISP2 DKK1 DLGAP2 DLK1 DMBT1 DMC1 DMD DMGDH DMRT2 DMRT3 DMRTA1 DNAAF9 DNAI3 DNAJC22 DNAJC3 DNASE1 DNASE2 DNMT3B DOCK1 DOCK8 DOK3 DPH6 DPH7 DPP4 DPP6 DPPA4 DPY19L1 DPYD DPYSL4 DRAM1 DRAM2 DRAXIN DRC1 DRD1 DSCC1 DSG2 DSP DTX4 DUSP5 DUSP6 E2F7 E2F8 EBF2 EBI3 ECHDC2 ECHDC3 ECM1 EDEM1 EDNRB EEF1AKMT3 EFEMP1 EFR3B EGF EGFR EHD2 EHF EID3 EIF1AY EIF2S3 EIF2S3B EIF4EBP3 EIF5A2 ELF1 ELF3 ELF4 ELK3 ELL2 ELL3 ELOVL7 EME2 EMP1 EMP2 EMP3 ENOX1 ENOX2 ENPP1 ENPP5 ENTPD1 EPAS1 EPDR1 EPHA2 EPHA3 EPHA4 EPHA5 EPHA6 EPHB1 EPHB4 EPOR EPPK1 EPS8 EPSTI1 ERAP1 ERAP2 ERBB4 ERICH3 ERMP1 ERN1 ERO1B ERV3-1-ZNF117 ESM1 ESRRB ETS1 ETV5 EVA1A EVA1C EXOC3L4 EXPH5 EYA1 EYA2 EYA4 F10 F11R F2RL1 F3 F5 F8A2 FABP7 FAH FAM110C FAM111A FAM114A1 FAM133A FAM135B FAM13B FAM180A FAM199X FAM20C FAM227A FAM24B FAM43A FAM78B FAM9A FAP FAS FAT1 FAXDC2 FBXO48 FBXO9 FCGR2A FCGR2C FCHSD1 FCMR FDCSP FDXR FGD3 FGF16 FGF17 FGF5 FGF7 FGFRL1 FGGY FHIP1A FHL2 FIBIN FIGN FIGNL2 FJX1 FKBP10 FKBP11 FKBP9 FLI1 FLVCR1 FMN1 FMNL3 FMOD FNDC1 FNDC3B FNDC5 FNDC9 FOLH1 FOSL1 FOXA1 FOXA2 FOXA3 FOXD4 FOXD4L1 FOXD4L5 FOXF1 FOXI3 FOXO1 FOXO6 FOXP2 FREM3 FRK FRMD6 FRRS1 FRY FRZB FSCN2 FST FTH1 FTL FUOM FXYD5 FXYD7 FYB1 FYCO1 FZD1 FZD6 FZD7 GAB3 GABBR1 GABPB2 GABRE GABRR3 GAD1 GADD45A GADD45B GAL GALM GALNT12 GALNT15 GALNT5 GAS1 GAS7 GASK1A GASK1B GATA6 GBP2 GBP4 GC GCLM GCNT4 GDA GDF10 GDF15 GDF5 GDF6 GDNF GEM GET1-SH3BGR GFPT2 GGT1 GGT5 GINM1 GIPC3 GIPR GJA1 GJA3 GJA5 GJB2 GJB3 GJB6 GLB1L2 GLCCI1 GLDN GLE1 GLI3 GLIS3 GLP1R GLT1D1 GM2A GMPR GNA14 GNB3 GNG12 GOLGA8A GOLGA8B GOLGA8O GOLIM4 GP1BA GP5 GPAT3 GPC5 GPC6 GPI GPNMB GPR101 GPR139 GPR157 GPR22 GPR26 GPR50 GPR75 GPRC5A GPRC5C GRAMD2B GREB1 GREB1L GREM1 GRHL1 GRHL3 GRIK3 GRIN2A GRIN3A GSG1L GSN GSTM1 GSTT1 GTF2E2 GUCA1B GUCY1B1 GULP1 GXYLT2 GYPB GYPC GYPE GZMB H2BC5 H3C6 HACD4 HADHB HAPLN1 HAS2 HAUS4 HEBP1 HERC2 HERC3 HERC5 HES1 HES2 HEXB HFE HGF HHAT HHEX HIBADH HIC2 HIF1A HK2 HKDC1 HLA-A HLA-B HLA-C HLA-E HLA-F HLX HM13 HMGCL HMOX1 HNF4G HNMT HOXA3 HOXC4 HOXD1 HOXD10 HOXD9 HP HPRT1 HPSE HRH1 HS2ST1 HS3ST3A1 HS3ST3B1 HS3ST5 HSD11B2 HSD17B14 HSPA6 HSPB1 HSPB8 HSPG2 HTATIP2 HTR1B HTR1D HTR2A HTR2B HTR3A HTRA3 HYAL4 HYLS1 ICA1 ICAM1 ICOSLG ID1 IER5 IFI16 IFI30 IFI44 IFIH1 IFIT1 IFIT2 IFIT3 IFITM2 IFITM3 IGDCC3 IGF1 IGF2 IGF2R IGFBP4 IGSF1 IKZF1 IL11 IL12A IL13RA1 IL13RA2 IL15RA IL17RA IL18BP IL1A IL1B IL1R1 IL31RA IL32 IL33 IL34 IL3RA IL4I1 IL4R IL6R ILDR2 IMPG2 INHBA INHBE INPP4B INPP5D INPP5F IP6K3 IQCN IQGAP1 IQGAP2 IRAK2 IRAK3 IRF1 IRF6 IRX1 IRX3 IRX4 IRX5 ISG20 ISL1 ISL2 ISLR ITGA2 ITGA8 ITGAM ITGAV ITGB3 ITGB4 ITGB5 ITIH5 ITIH6 ITK ITM2A ITPKB ITPR3 ITPRID1 ITPRID2 ITPRIP JAG1 JCAD JMJD7 JMY JUNB KANK1 KANK2 KANK4 KCNA2 KCNAB1 KCNB2 KCNE3 KCNE4 KCNG1 KCNH5 KCNH8 KCNIP2 KCNJ2 KCNJ5 KCNJ8 KCNK1 KCNK10 KCNK2 KCNK3 KCNN1 KCNQ5 KCNS1 KCNV1 KDM5D KDM8 KHDC1 KHDRBS2 KIAA0040 KIAA1549L KIF17 KIF26A KITLG KL KLF15 KLF4 KLF5 KLF9 KLHDC4 KLHDC7B KLHL33 KLHL35 KLRD1 KRT17 KRT19 KRT7 KRT75 KRT80 KSR2 KY KYNU L3MBTL1 L3MBTL2 L3MBTL4 LACTB2 LAMA3 LAMB3 LAMC1 LAMC2 LAMC3 LAMP3 LAPTM5 LCLAT1 LCN2 LCP2 LEF1 LEPR LGALS3 LGALS9 LGI1 LHX1 LHX3 LHX4 LHX6 LIF LIMS1 LIN28A LIN28B LIPJ LIPT2 LITAF LIX1 LMCD1 LMNA LMNTD1 LMOD1 LNX1 LOC101060445 LOC101927345 LOC102723564 LOC102723996 LOC102724117 LOC102724428 LOC107984142 LOC107984449 LOC107986346 LOC107986675 LOC107987020 LOC107987025 LOC107987423 LOC107987545 LOC112268070 LOC122539214 LOC124900165 LOC124900301 LOC124900389 LOC124900586 LOC124900629 LOC124900647 LOC124900837 LOC124900993 LOC124901228 LOC124901689 LOC124901807 LOC124902171 LOC124902876 LOC124903162 LOC124903230 LOC124903450 LOC124903759 LOC124903827 LOC124904396 LOC124904607 LOC124904660 LOC124904970 LOC124905344 LOC124905345 LOC124905403 LOC124905557 LOC124905564 LOC124906262 LOC124909486 LOC128966566 LOC128966597 LOXL2 LOXL4 LPA LPAR1 LPAR6 LPL LRIG1 LRP1B LRRC15 LRRC17 LRRC32 LRRC37A2 LRRC3B LRRC4 LRRC61 LRRC70 LRRC8E LRRN3 LRRTM1 LSR LTB4R LTBP1 LTBP3 LUC7L3 LUM LUZP2 LXN LY6G5B LY75 LY96 LYN LYPD1 LYSMD4 MAB21L2 MAEL MAF MAFA MAFB MAML3 MAN1A1 MAP1LC3C MAP3K20 MAP7D3 MAPK13 MAPKBP1 MATCAP1 MBNL3 MBOAT1 MBP MC4R MCM10 MCOLN3 MCTP2 MCTS2 MCUB MDFIC MDM2 MEIOB MELTF MERTK METAP1D MFAP4 MFGE8 MGP MGST1 MICAL2 MID1 MID2 MILR1 MITF MLPH MMP10 MMP13 MMP14 MMP2 MMP7 MMP9 MMRN2 MNX1 MOB3B MOCOS MORC4 MOSPD1 MOV10L1 MPPED2 MPZ MR1 MRAP2 MSC MSX2 MTARC2 MTHFD2 MTUS1 MUC2 MUC5AC MUC5B MVP MYB MYBPC2 MYC MYH14 MYH8 MYLIP MYLK3 MYO10 MYO18B MYO1D MYO1E MYO3A MYO5B MYO5C MYO6 MYOF MYOM2 MYOM3 MYRIP NAALADL2 NAB1 NABP1 NAIP NAMPT NAP1L5 NAT16 NBPF20 NBPF26 NCOA5 NDE1 NDNF NDRG1 NDST3 NEBL NECAB1 NEDD4 NEDD9 NEFM NEGR1 NEK6 NELL1 NEMP2 NES NET1 NETO1 NEUROD1 NFAM1 NFATC1 NFATC2 NFATC3 NFATC4 NFE2L2 NFE2L3 NFIX NFKB1 NFKB2 NFKBIA NFRKB NGEF NGF NHLH1 NHLH2 NIBAN1 NID1 NID2 NINL NIPA2 NIPAL1 NIPAL2 NIPAL4 NKX2-2 NLGN4Y NLRP1 NLRP2 NMBR NMI NNAT NNMT NOD1 NOD2 NOTCH1 NOTCH2 NOTCH2NLB NOTCH2NLC NOTCH2NLR NPAS2 NPC2 NPFFR1 NPIPA1 NPIPA7 NPIPB13 NPM1 NPM2 NPTX2 NPY1R NQO1 NR1D1 NR1D2 NR2F1 NR3C1 NR3C2 NR4A2 NR5A2 NR6A1 NREP NRG4 NRIP3 NRN1 NRP1 NRSN1 NSUN7 NT5C1A NT5DC1 NTN1 NTS NUAK2 NUPR1 NUTM2E NWD2 NXPH1 NXT2 OCA2 OCLN ODAM OLFML1 OLFML2A OLFML2B OLFML3 OMA1 ONECUT1 ONECUT2 ONECUT3 OPN3 OR1F1 OR2I1 OR2L2 OR51E2 ORAI3 OSBPL10 OSBPL3 OSGIN1 OSMR OTP OVCH1 P2RX3 P2RX4 P2RX7 P4HA2 P4HA3 PACSIN3 PAK5 PAM PAMR1 PAN2 PAPLN PAPPA PAPPA2 PARD3B PARM1 PARP12 PARP14 PARP9 PAWR PAX2 PAX5 PAX8 PBXIP1 PCDH10 PCDH11Y PCDH15 PCDH18 PCDH7 PCDHA10 PCDHA12 PCDHA13 PCDHA2 PCDHA3 PCDHA6 PCDHA7 PCDHA8 PCDHB6 PCDHGA10 PCDHGA11 PCDHGA3 PCDHGA7 PCDHGA8 PCDHGB5 PCDHGB7 PCDHGC3 PCDHGC4 PCK2 PCNT PCSK1 PCSK2 PCSK6 PDE11A PDE1C PDE4C PDGFA PDGFC PDGFD PDGFRB PDIA2 PDK4 PDLIM1 PDLIM5 PDPN PDYN PECAM1 PENK PGCKA1 PGF PGM2 PGM5 PHEX PHLDA1 PHLDB2 PI15 PIK3AP1 PIK3R3 PIM1 PIP5K1B PIR PIRT PLA2G3 PLA2G4A PLAAT4 PLAG1 PLAGL1 PLAT PLAU PLAUR PLBD1 PLCB4 PLCE1 PLD1 PLD6 PLEK PLEK2 PLEKHA2 PLEKHA4 PLEKHF2 PLEKHG4B PLEKHH1 PLGRKT PLP2 PLPP4 PLPP5 PLPPR1 PLS1 PLSCR1 PLTP PLXDC2 PLXNB3 PLXND1 PMAIP1 PMEPA1 PMFBP1 PMP22 PNLIP PNLIPRP3 PNMA8C PNOC PNPLA3 PNRC1 POC1B PODN POFUT1 POGLUT3 POLD4 POLE POU2F2 POU3F2 PPARD PPARG PPFIBP2 PPID PPM1N PPP1R14C PPP1R1C PPP2R5A PPP3R2 PRB3 PRDM1 PRDM16 PRDM6 PRDX4 PRDX6 PREX1 PRICKLE3 PRIMA1 PRKAR1B PRKCD PRKD1 PRKD3 PRL PRMT8 PRND PROC PROCR PROKR1 PROS1 PRPH2 PRPS2 PRR13 PRR27 PRRX1 PRSS16 PRSS23 PRSS33 PSAP PSMB8 PSMB9 PSMD10 PTCHD1 PTCHD4 PTGDS PTGES PTGFR PTGFRN PTGIR PTGS2 PTHLH PTPN13 PTPN14 PTPRB PTPRD PTPRK PTPRQ PTPRR PTPRT PTTG1 PWP2 PXDC1 PXMP4 PYCARD PYGL QNG1 QRFPR QRICH2 RAB13 RAB27A RAB27B RAB29 RAB31 RAB32 RAB34 RAB35 RAC2 RAD21L1 RADX RAET1L RALYL RAMP1 RAP2B RAPGEF6 RARB RARG RARRES1 RASD2 RASEF RASGRF1 RASGRP3 RASL11A RASSF3 RASSF6 RBFOX1 RBM47 RBMS3 RBP4 RBP7 RBPMS RBPMS2 REEP3 RELB RELL1 RELN REPS2 RFLNB RFPL2 RFTN1 RFX2 RFX4 RFX6 RGMA RGS1 RGS10 RGS16 RGS22 RGS4 RGS6 RHBDF2 RHBDL3 RHCE RHOJ RILP RIMBP2 RIN3 RIPK2 RIPK4 RIPOR3 RIPPLY3 RIT2 RNASE4 RNF125 RNF207 RNF43 ROBO2 ROR2 RPH3A RPL12 RPL39 RPS4X RPS4Y1 RPS6 RPS7 RRAD RRAS RREB1 RRM2B RSPH4A RSPO2 RTL1 RTP4 RUBCNL RUNX1 RUNX2 RXRG S100A10 S100A11 S100A16 S100A2 S100B S100P SACK1B SACK1D SALL3 SALL4 SAMD15 SAMD9L SAT1 SCARA5 SCEL SCN1A SCN8A SCRT1 SCRT2 SCUBE1 SCUBE2 SDC1 SDC4 SDCBP SDHD SDR16C5 SELE SELENOP SELL SEMA3E SEMA4A SEMA5A SEPTIN10 SERF1A SERPINA1 SERPINA3 SERPINB4 SERPINE1 SERPINF1 SERPINH1 SERTAD2 SERTAD4 SERTM1 SEZ6L SFPQ SGCG SGMS2 SGPP2 SH2B3 SH3BP4 SH3D19 SH3RF2 SH3RF3 SH3TC1 SH3TC2 SHANK1 SHC1 SHISA2 SHISA7 SHOX2 SIAH3 SIK1 SIL1 SIM1 SIPA1L2 SIX1 SIX4 SKIDA1 SLC10A4 SLC12A4 SLC12A5 SLC12A8 SLC13A3 SLC14A1 SLC15A2 SLC15A3 SLC15A4 SLC16A12 SLC17A8 SLC19A3 SLC1A5 SLC22A3 SLC24A1 SLC24A3 SLC25A21 SLC25A43 SLC26A8 SLC26A9 SLC27A2 SLC2A10 SLC2A12 SLC2A13 SLC2A3 SLC30A1 SLC30A10 SLC35E2B SLC35F4 SLC39A1 SLC39A14 SLC39A8 SLC43A3 SLC44A1 SLC44A3 SLC4A10 SLC4A11 SLC4A4 SLC4A8 SLC52A1 SLC60A2 SLC66A3 SLC6A13 SLC6A15 SLC6A17 SLC6A5 SLC7A11 SLC7A2 SLC7A5 SLC8A2 SLC8A3 SLC8B1 SLC9A9 SLCO1A2 SLCO2A1 SLCO3A1 SLFN11 SLFN5 SLIT2 SLIT3 SLITRK1 SLITRK4 SMAD3 SMAD9 SMCO2 SMIM20 SMIM3 SMIM30 SMOC1 SMOX SMPD3 SMPX SMS SNAP23 SNAPC1 SNTB1 SNX33 SNX7 SOCS3 SOD2 SORCS3 SOSTDC1 SOWAHB SOWAHC SOX1 SOX2 SOX6 SOX9 SP100 SP110 SP6 SPATA18 SPATS2L SPEF2 SPHK1 SPHKAP SPIB SPINK5 SPINK6 SPINT1 SPMIP1 SPOCD1 SPON1 SPP1 SPRY1 SPRY2 SPTB SPTBN5 SQOR SQSTM1 SRGAP3 SRGN SRPRB SRPX SRPX2 SRRM4 SRRT SRSF5 SSH3 SSPN SST SSTR1 SSTR4 ST14 ST18 ST20-MTHFS ST3GAL4 ST3GAL6 ST6GAL2 ST6GALNAC2 ST6GALNAC5 STAG2 STAP2 STAR STARD9 STC2 STEAP1 STEAP3 STING1 STK17A STK17B STK26 STK3 STK36 STOM STON1 STON1-GTF2A1L STRIP2 STUM STXBP2 STXBP6 SUCLG2 SUGCT SULT1C4 SULT1E1 SUMF1 SV2B SV2C SVEP1 SVOP SYK SYN3 SYNJ2 SYPL1 SYT15 SYT2 SYTL1 SYTL2 SYTL3 SYTL4 TAC3 TACR3 TAF4B TAGLN TANC1 TAP1 TAPBP TAPBPL TAS1R3 TBC1D3D TBC1D8B TBX15 TBX2 TBX3 TCEA3 TCEAL5 TCEAL9 TCERG1L TCF19 TCF7 TCF7L1 TCF7L2 TCIM TDRD1 TEC TEK TENM1 TENM2 TENM4 TENT5A TENT5C TESC TESK2 TFPI TFPI2 TFRC TGFA TGFB1 TGFBI TGFBR2 TGFBR3 TGIF1 TGIF2 TGM2 TGM3 THBD THBS2 THNSL2 THOC1 THPO THSD1 THSD4 THSD7B TIAM2 TIMP1 TIMP3 TIPE3 TLCD1 TLE2 TLE4 TLR1 TLR2 TLR3 TLR4 TLR5 TLR6 TLR7 TM4SF1 TM4SF19 TM6SF1 TMBIM1 TMC3 TMCO4 TMEM101 TMEM117 TMEM119 TMEM123 TMEM132B TMEM132C TMEM132D TMEM144 TMEM163 TMEM178A TMEM179 TMEM187 TMEM200B TMEM217 TMEM229A TMEM238L TMEM255A TMEM256 TMEM26 TMEM35B TMEM38B TMEM51 TMEM63A TMEM68 TMEM88 TMPRSS2 TMSB4X TMSB4Y TMT1A TNFAIP2 TNFAIP6 TNFAIP8 TNFRSF10A TNFRSF10B TNFRSF10C TNFRSF10D TNFRSF1B TNFSF10 TNFSF11 TNFSF15 TNFSF4 TNFSF9 TNIP1 TNN TNS3 TNXB TOB1 TOM1L1 TOR4A TOX TP63 TPBG TPCN1 TPH2 TPK1 TPP1 TPT1 TRAF3IP2 TRAPPC3L TRHDE TRIB3 TRIM22 TRIM29 TRIM38 TRIM4 TRIM56 TRIM58 TRIM59 TRIM67 TRIM71 TRIP10 TRIP6 TRPC3 TRPM1 TRPM3 TRPM8 TRPV1 TSHZ2 TSLP TSPAN1 TSPAN8 TSTD1 TTC12 TUBA1C TUBA4A TWIST2 TXK TXLNB TXNL4B TYMP TYW1B UBAP1L UBD UCP2 UNC13C UNC5B UNC79 UNC80 UNC93B1 UNCX UPP1 USH1C USP2 USP49 USP53 USP9Y UST UTS2 UTY UVSSA VAMP1 VAMP3 VAMP5 VASN VCAM1 VDR VEGFA VEGFC VIM VRK2 VSIG1 VSIG10 VSIG10L VSIR VSNL1 VSTM4 VSTM5 VSX2 VWF WASF2 WDR86 WEE1 WFDC1 WFDC2 WHRN WIF1 WNT16 WNT2 WNT2B WNT5A WNT7A WNT7B WNT9B WSB1 WSCD2 WT1 WWC1 WWTR1 XKR9 XPOT YAP1 YBX3 YES1 ZC3H12A ZC3HAV1L ZCCHC24 ZDHHC11 ZDHHC11B ZDHHC22 ZEB2 ZFP3 ZFP36L1 ZFP36L2 ZFPM2 ZFY ZG16B ZHX2 ZIC1 ZIC2 ZIC3 ZIC4 ZIC5 ZMAT3 ZNF112 ZNF154 ZNF185 ZNF208 ZNF217 ZNF233 ZNF235 ZNF277 ZNF326 ZNF382 ZNF385D ZNF425 ZNF431 ZNF439 ZNF445 ZNF469 ZNF491 ZNF497 ZNF512B ZNF540 ZNF547 ZNF551 ZNF552 ZNF573 ZNF578 ZNF587B ZNF594 ZNF597 ZNF600 ZNF671 ZNF677 ZNF682 ZNF69 ZNF708 ZNF713 ZNF728 ZNF738 ZNF780B ZNF782 ZNF785 ZNF789 ZNF793 ZNF8 ZNF814 ZNF835 ZNF880 ZNG1F ZPLD1 ZSWIM5 ZXDA

Column: 41467_2024_55548_MOESM14_ESM.xlsx-Normalized_Genes-Unnamed_0
Genes (544): AAMDC ABCA8 ACADM ACADSB ACTRT3 ADAM15 ADAMTS15 ADAMTSL1 ADGRG1 ADRA2C AGO4 AHI1 AHNAK2 AKAP5 AKAP9 AKNA ANGPT2 ANGPT4 ANKRD26 ANKRD36 ANKS1B ANO4 ARGLU1 ARHGAP28 ARHGDIB ARID4A ARMCX5-GPRASP2 ARMH3 ASAP1 ASB2 ASS1 ATOH8 ATRAID B3GALT2 BATF3 BAX BCL2L1 BCLAF1 BCLAF3 BEST1 BORCS8-MEF2B BPTF BTBD8 C13orf46 C14orf93 C1QL1 C20orf203 C3orf70 CASTOR1 CCDC138 CCDC144A CCDC146 CCDC18 CCDC30 CCDC57 CCDC69 CCN3 CD274 CDC25B CDC42EP4 CDC42EP5 CDC7 CDH10 CDK16 CDK18 CDK2 CDT1 CENPW CEP290 CERCAM CHAMP1 CHCHD5 CHST1 CISH CLIC1 CLSPN CLU CNNM1 COL16A1 COL18A1 COL24A1 COL6A6 COL9A2 COL9A3 COX20 COX6B2 CPAP CPEB2 CRADD CRB2 CSPP1 CSRNP1 CSRP1 CTDSP2 CTH CTSD CTSF CYB5D1 CYP27C1 CYSTM1 DCTD DDX46 DENND1C DHFR DHH DNAJC15 DNAJC28 DRC2 DYNC2I1 ECE1 EFEMP2 EFHD1 EIF2D EIF4EBP1 EIF5AL1 ELAVL2 EML3 ENC1 EPB41L4B EPCAM ERF ERLIN1 ESCO2 EXOSC10 FAIM FAM107B FAM111B FAM131C FAM76B FANCM FBXO17 FILIP1 FLNA FLNC FLT4 FNBP4 FOXC1 FREM2 FRMPD1 FSAF1 FSIP1 FURIN FUS FZD9 GADD45G GALNT9 GCK GDPD1 GEN1 GFRA2 GLIS2 GLMP GOLGA1 GPATCH1 GPC1 GPR143 GPR146 GPR19 GPRC5B GRIK2 GRIN2B GRK3 GRN GSTP1 GUCA1A GVQW3 H6PD HAAO HEATR3 HECW1 HHIPL1 HLA-DPB1 HMCN1 HMGA1 HMGB2 HNRNPA1L2 HNRNPM HSF1 IER5L IFNLR1 IFT172 IFT54 IGFBP2 IGFBP6 IL27RA IMMP2L INTS6L IRF5 IRF8 IRX2 ISM2 ITGA3 ITGA4 ITGA5 ITM2C JAK3 KAT6B KCNF1 KCNJ12 KCNMB3 KIF1C KIRREL1 KIRREL2 KLF16 KLHL20 KLHL29 KREMEN1 KRT222 LAMB2 LAYN LCMT2 LCOR LGALS1 LGALS8 LIAT1 LINC02798 LMLN LOC102724159 LOC102724250 LOC110384692 LOC124900374 LOC124901232 LOC124904409 LOC124907854 LOC124908048 LONP1 LRCH3 LRIG3 LRP10 LRRC43 LRRC66 LRRC7 LSM8 LTA4H LTBP4 LTO1 MAFF MAN2B1 MAP3K6 MAPKAPK2 MAPRE2 MAT2A MBTD1 MDN1 MFSD6 MGLL MKI67 MKX MLXIPL MLYCD MOK MPHOSPH8 MRC2 MTF2 MTUS2 MUC12 MYSM1 NBL1 NBPF1 NBPF12 NCAM2 NCKAP5 NEFH NEK10 NEK11 NENF NFIC NINJ1 NKAIN2 NKTR NLRC5 NOB1 NOVA1 NPIPB5 NPM3 NR4A1 NR4A3 NRM NUP35 ODAPH ODF2L OFD1 OGN OMG OPLAH PADI2 PCDHB3 PCDHB4 PCDHB8 PCF11 PCOLCE2 PCSK5 PDE3B PDGFB PDGFRL PDIA4 PHLDB3 PHYHIP PHYKPL PIGO PIK3R1 PIM3 PKN1 PKN3 PLA2G4C PLD2 PLEKHG6 PLIN3 PLK3 PLOD3 PMEL PNMA6F PNPLA2 POP1 PPAN-P2RY11 PPM1M PROSER2 PRP4K PRPF39 PRR16 PRR4 PRX PSME1 PSPC1 PTBP1 PTPRU QSOX1 RAB11FIP1 RAB43 RAB6C RAB6D RACK1 RAD51AP2 RAP1GAP RAPGEF5 RBM28 RBM4B RBM5 RBM6 RCOR3 RENBP RERG RGS14 RGS9BP RHOC RILPL2 RIPPLY2-CYB5R4 RND1 RNF182 RPL13A RPL29 RPL32 RPL41 RPL8 RPLP0 RPLP1 RPS12 RPS14 RPS15 RPS18 RPS19 RPS2 RTN4RL2 SAFB2 SAMD5 SANBR SASS6 SATL1 SCARA3 SCARF2 SCUBE3 SDF4 SDSL SELENOM SEPTIN9 SERINC2 SERPINA5 SESN2 SH2D5 SH3BP1 SHB SHISA3 SHMT2 SIRPA SLA SLC10A5 SLC16A6 SLC25A26 SLC27A1 SLC29A1 SLC35B2 SLC35F6 SLC3A2 SLC5A7 SLC8A1 SLC9A8 SLTM SLX1A SMAGP SMARCAD1 SMIM10L1 SMIM18 SMIM38 SMN2 SMTNL2 SNAP25 SNAPC2 SNTA1 SNTG1 SOCS1 SORBS3 SORCS2 SOX5 SP1 SRSF1 SRSF10 SRSF3 SSC5D ST6GALNAC4 STAT5A STXBP4 STYK1 SUSD6 SWI5 SYNE2 SYNGR2 SYNPO TADA2A TAX1BP3 TBC1D10A TBX19 TCHP TEAD2 TEAD3 TEAD4 TEF TENM3 THBS3 THEM4 THSD7A TIA1 TJP3 TKT TLE3 TMED1 TMEM131L TMEM158 TMEM161A TMEM164 TMEM179B TMEM225B TMEM42 TMEM52 TNIP2 TOP2A TRA2A TRA2B TRABD2B TRIM52 TRMT9B TRMU TRNP1 TRPC5 TTC14 UBE2L5 UNC5C UPF3B UTP14A VGF VKORC1 WLS WNT10B WRN XPA XRCC2 XYLB XYLT2 YAE1 ZBED5 ZBTB7B ZBTB8B ZC3H12B ZC3H8 ZDHHC1 ZFHX3 ZFP30 ZFP36 ZGRF1 ZNF107 ZNF114 ZNF117 ZNF124 ZNF141 ZNF180 ZNF221 ZNF234 ZNF253 ZNF283 ZNF287 ZNF302 ZNF345 ZNF354C ZNF37A ZNF385A ZNF397 ZNF417 ZNF43 ZNF430 ZNF432 ZNF470 ZNF471 ZNF493 ZNF506 ZNF549 ZNF555 ZNF570 ZNF581 ZNF583 ZNF587 ZNF596 ZNF605 ZNF621 ZNF638 ZNF660 ZNF660-ZNF197 ZNF674 ZNF681 ZNF737 ZNF749 ZNF77 ZNF778 ZNF780A ZNF790 ZNF81 ZNF836 ZNF84 ZNF852 ZNF883 ZNF891 ZNF892 ZNF91 ZNF93 ZNG1B ZSCAN16
